Source: Rummagene, which extracts columns of genes from supplementary tables. Genes are given as human symbols even where the study used another organism, and not in the table's order.

Genes (312): BLID NMRK2 DSG3 NPIPB5 CACNA1E KBTBD7 RIN2 C14orf119 PSME3IP1 MALRD1 NRAP MROH7 ZNF33A ZNF18 SLC7A7 NFATC1 TNFSF12 CLIP3 EML5 TNR DNAJC1 NYNRIN CCDC177 TBC1D1 TAOK2 CKB PTPRF GOLGA8O RLF ZZZ3 VPS13C LGALS3BP ZNF790 KATNBL1 MTERF2 MPHOSPH9 TYRO3 FUBP1 ZMYM2 GCGR CFAP43 TP53 UCP3 CACNG1 EFCAB7 CARD14 ITGB3 TTC17 COL5A3 EXOC5 CDH23 EIF3J FBXO10 BRICD5 CYFIP1 USP24 BTBD17 KRCC1 ADGRG5 TMOD3 ACAD10 POLR3A CDH13 SPEN ZNF99 THUMPD1 TMEM132C WDR81 CDC42BPG GALNT9 L3MBTL4 E2F8 FREM2 CEP350 ANTXRL KCNA3 OR5T1 ZNF708 ANKFY1 NCLN GDF3 CSPG4 CNGB1 ARID1A RAVER1 ARHGAP1 ETV6 DCLRE1A USP6 RHCG CTIF ZNF362 MUC17 ALB FABP3 KCNU1 EIF3A QSER1 YME1L1 PPP6R3 GGT5 CFHR4 CDON DMXL2 SLC4A8 ANAPC7 CIT THAP12 TTC34 ZNF486 UBE3B ASTN1 ITGAD GABRB3 CHD5 BSCL2 LDHC AXIN2 SSH2 NIPA1 USH2A FAT3 HECTD4 PLA2G4F TTYH1 TRIM51 PSMC3IP DROSHA ALG10 TSR1 AHCYL1 ADSS2 ARMC3 EXD2 CUL5 RALGPS2 SULT1E1 NACAD ATN1 APOH MYO15A ELP5 NF1 CLRN3 ACSM6 KIF21A FMN1 EPHA10 FAM20A NTNG1 LMTK1 LRRC36 CEP290 SLC22A12 TUBGCP3 UBE2O OR5W2 WDFY2 VPS26A ITPRIPL1 HEATR1 SMARCA4 CDH8 SERPINB3 VWA8 AHNAK AGAP2 SMARCC2 CSDE1 OR6Y1 PIEZO2 TMTC4 IRAK3 GRIK3 DRC7 CPNE7 B4GALNT3 L3HYPDH OR4K1 LCE5A ATP11A OR8K5 KIF2B UBE2U CLCN6 SESN3 MSL1 CFAP251 CCDC7 C19orf44 HMOX2 UACA GLB1L2 ASB2 CCSER2 TBL3 LYLDT1 RIT2 RNF6 GPS1 RTN4RL1 NHSL3 MYO1E ZNF516 PSMA5 PDE4DIP SWT1 ANKRD42 MR1 RIMKLA KRTAP3-2 WNK1 POLR2A FLG2 MAGEC1 NFATC4 ANKRD12 GPR152 MBOAT7 MYCBP2 SETD1B MNDA IGSF9B ZNF91 IGFN1 WDFY4 CFAP74 RPS6KA5 GOLGA3 DNAH17 STAT6 OR51V1 ALKBH3 FANCM COG2 TPM1 CEP192 ANKRD63 PPL OR9K2 MRPL9 MAST2 SLC16A5 E2F7 RUNDC1 JMJD1C TDRD9 KIRREL3 TPH1 FRY TK1 KATNAL1 PCNX4 ESRRG ATP8A2 ZNF592 TLN2 DSCAML1 PDE3A AARS1 ZNF681 DDOST ALDH3A1 VCAM1 MTCH2 OR2AP1 PFKFB3 LRIG2 XPO6 AJAP1 PDE4A TYSND1 DSG2 PRODH TMCO5A SLC2A14 NOXO1 ADCY10 BCAN LRRIQ1 OGDHL VWA2 BRAP MAP1S PRB4 SKA3 PABPC4 RPS6KC1 PGD MAPK8IP3 TAF1 ZFTA LMBR1 MTHFSD MIB1 SLC35G1 OR5AU1 RNF141 LIPK NDRG4 LGR5 CR1 SEC31B NGB RNF17 USF3 WARS2 GSPT1 KCNT2 ACAN CLCN7 TARS3
Column: Table_5.xlsx-mut_WES_Ovac-symbol
Caption: Plasma WES and LC-WGS data are available in **Supplementary Tables 5**  Plasma WES data  Click here for additional data file

Paper: PMC9373051
